Source: Rummagene, which extracts columns of genes from supplementary tables. Genes are given as human symbols even where the study used another organism, and not in the table's order.

Genes (26): CYFIP2, SERAC1, NARS2, GLRA1, SCN8A, CLN6, AP4M1, EIF2B1, GRIN2B, SCN1A, TSEN54, CHRNE, ATP1A2, PCDH19, FOLR1, HEXB, CACNA1A, ARV1, TUBA1A, TPP1, IFIH1, HIBCH, KCTD7, PACS2, QDPR, SPAST
Column: ijms-25-09645.nxml-Table_2-Gene

Paper: PMC11395515
